Paper: PMC7181758
Source: Rummagene, which extracts columns of genes from supplementary tables. Genes are given as human symbols even where the study used another organism, and not in the table's order.

Column: 41419_2020_2434_MOESM2_ESM.docx-0-primer
Caption: RR047A following the manufacturer’s instructions. qRT-PCR was conducted using iQ SYBR Green Supermix (Bio-rad, **1**)  Supplementary table1
Genes (22): ACAA2, ACADL, ACADVL, ACSL1, AGPAT1, AGPAT2, CEPT1, CHPT1, CPT2, ECHS1, EHHADH, FASN, HADHA, MBOAT1, MBOAT2, MMP2, MMP9, PLAAT3, SCD, SNAI1, SNAI2, TWIST1
